Gene lists read by software from the paper's tables and supplementary files (Rummagene). Names were converted to human gene symbols, whatever the organism studied; row order is not kept.

Genes (42): AGO2, AGO3, AGO4, CNOT1, CNOT3, CNOT4, DDX21, DDX41, DHX15, DHX30, DHX9, DSG1, EDC4, ELAVL1, GIGYF2, HELZ, HNRNPC, HNRNPM, HNRNPR, HNRNPU, ILF2, ILF3, LMNB1, LSM1, MATR3, MCM7, MYH10, NCBP1, PIP, PUM1, PUM2, RBMX, SF3B1, SMC1A, SMC3, SMG7, SPTBN1, STAU1, TOP2A, TUT4, XRCC5, XRCC6
Column: 41467_2022_31735_MOESM4_ESM.xlsx-Sheet1-Unnamed_1
Caption: To understand the potential roles of TRIM**2**  Supplementary Data 2

Paper: PMC9270398
